Gene lists read by software from the paper's tables and supplementary files (Rummagene). Names were converted to human gene symbols, whatever the organism studied; row order is not kept.

Genes (44): CTNNB1, RET, TYMS, FBXW7, CDK4, HDAC9, NF1, SETD2, ATM, DNMT3A, SF3B1, NTRK3, AKT1, DPYD, ASXL1, NQO1, SMAD4, APC, SOX2, STK11, NFE2L2, KRAS, CDK8, MAP2K1, BRAF, QKI, ERBB2, HGF, HRAS, LRP1B, KIT, SMARCA4, RB1, KEAP1, PIK3CA, CDKN2A, PTEN, TP53, ARID1A, EGFR, RICTOR, MED12, AR, KDR
Column: 41467_2021_27022_MOESM5_ESM.xlsx-Supplementary_Table_2-Unnamed_5
Caption: plasma samples, with a median maximum variant allele frequency (VAF) of 0.34% (Supplementary Data **2**)  Supplementary Data 2

Paper: PMC8605017
